Paper: PMC12581679
Source: Rummagene, which extracts columns of genes from supplementary tables. Genes are given as human symbols even where the study used another organism, and not in the table's order.

Column: jciinsight-10-188669-s260.xlsx-Figure_1D-1J-Gene
Genes (7): COL1A1, VIM, YWHAZ, MYH11, FN1, ACTA2, MMP14

Column: jciinsight-10-188669-s260.xlsx-Figure_4B_4C_5A_5B_5C-Gene
Genes (10): LIX1, YWHAZ, MYH11, IL11, GREM1, COL1A1, IL6, ACTG2, BMP4, BMP2

Column: jciinsight-10-188669-s260.xlsx-Figure_6-from
Genes (30): CSF2RA, LIF, CSF3, AREG, FGFR1, ACVR1B, ACVR1, INHBB, ERBB3, IL6, IL22RA1, ERBB2, FGF18, FGFR2, IL12RB2, CSF3R, EREG, IL11, TNFRSF25, DLL4, IL6R, EGFR, IL6ST, IL1B, ERBB4, FGFR3, TNFSF15, IL24, NOTCH2, IL11RA

Column: jciinsight-10-188669-s260.xlsx-Figure_6-to
Genes (67): MITF, TNFRSF25, STMN1, IL6ST, JAK2, NFATC2, MAP3K1, IL6R, FOS, CREBBP, STAT6, HNF4A, IL22RA1, CFTR, PARP1, JUN, SQSTM1, ACVR1, STAT1, ERBB3, ACVR1B, PIAS1, FGFR3, NFKB1, NFKBIA, CSF3R, STAT2, FGFR1, EGFR, RBPJ, IL12RB2, FGFR2, MAML3, MDM2, EGR1, ERBB4, NOTCH2, NCOA3, ATG5, IRF1, MAPK8, MAPK14, HIF1A, ERBB2, MAML2, SMAD3, CBL, MAPK1, IL11RA, TP53, STAT3, BCL2L1, PIK3R1, SMAD1, FLNA, NR3C1, ESR1, CSF2RA, FOXO1, CTNNB1, SOCS3, ACTA2, PTEN, SOD2, MAPK3, STAT5B, ESR2

Column: jciinsight-10-188669-s260.xlsx-Figure_7-from
Genes (28): EPHA4, BMP4, RAMP3, EFNA4, ACVR1, ACVR1B, ADCYAP1R1, BMPR1B, CD4, GDF5, TSHR, EPHB1, EFNA1, EPHA6, ACVR2A, ACVR2B, EPHA2, APLN, EPHA3, ADM, BMPR2, ADM2, INHBE, EFNA3, GRM7, EPHA5, IL16, BMPR1A

Column: jciinsight-10-188669-s260.xlsx-Figure_7-to
Genes (53): SMAD9, TSHR, STAT1, NFKB1, SMURF2, BMPR1B, DDX5, GRM7, HNRNPA1, JAK2, EPHB1, CREBBP, ACVR1, GNAS, EPHA6, HNF4A, MAPK1, EPHA4, BMPR2, CD4, SMAD3, EPHA5, PIK3R1, ADCYAP1R1, ACVR2B, ABL1, ID1, PIAS1, SMAD2, RAMP3, BMPR1A, EPHA3, STAT3, PTEN, MAPK3, FOXO1, ATF2, ACVR1B, MAPK8, SMAD1, CASP3, SUMO1, TP53, NCOA1, ACVR2A, ESR1, EPHA2, STAT6, AHR, MAPK14, ESR2, PAK1, CTNNB1

Column: jciinsight-10-188669-s260.xlsx-Supplemental_Figure_4-from
Genes (38): BMPR1A, NOTCH4, ENG, ERBB4, BMP2, ACVR2B, DKK1, ICAM1, ADCYAP1R1, ACVR1B, EGFR, LRP5, LRP6, INSR, DLL4, BMPR2, ERBB2, BMPR1B, NAMPT, PTHLH, ACVR1, CLCF1, PTH2R, LIF, CSF2, CD44, INHBA, NOTCH1, ACVR2A, LIFR, INHBB, IL6ST, EZR, HBEGF, BMP6, NOTCH2, TSHR, CSF3R

Column: jciinsight-10-188669-s260.xlsx-Supplemental_Figure_4-to
Genes (106): SMAD2, NCOA1, AHR, PTEN, STAT6, DDX5, MAPK14, PPARG, ESR2, HSPB1, NOTCH2, STAT2, APC, ZMYM2, CAV1, NCOR2, KAT2B, ADCYAP1R1, PPARGC1A, FHL2, HK2, BMPR2, RXRA, ERBB4, EZR, BMPR1B, MAML3, MAPK3, BRCA1, EP300, ATM, BMPR1A, NFKB1, HSPA5, LRP6, ACVR1, SMAD3, SOD2, FOS, RBPJ, GSK3B, SMAD9, APH1B, CFTR, MAPK8, DTX3, NUMB, MDM2, MAML2, TCF4, EGFR, MITF, PARP1, ETV6, MAML1, ESR1, GNAS, PIK3R1, LRP5, IL6ST, ACVR2A, HIF1A, KPNB1, FLNA, CTNNB1, ACVR2B, GSN, POGLUT1, MAPK1, NOTCH1, JUN, TP53, CREBBP, ATG5, ACVR1B, RFNG, XIAP, CD44, ATF3, HNF4A, PPARD, JAK2, FOXO1, NR3C1, CTBP1, SMURF2, PTH2R, STMN1, CSF3R, NUMBL, INSR, PIAS1, ENG, STAT1, NOTCH4, ERBB2, ACTA2, TSHR, ID1, IRAK1, STAT3, CBL, ADAM10, LIFR, SQSTM1, SMAD1
